Paper: PMC10873509 (part 1 of 2)
Gene lists read by software from the paper's tables and supplementary files (Rummagene). Names were converted to human gene symbols, whatever the organism studied; row order is not kept.

Column: 41598_2024_54302_MOESM4_ESM.xlsx-enhancers_DEG_TD0vsiPSC-confident_set1_DEG
Genes (417): ABCA10, ABCA12, ABHD17A, ABI2, ACOT7, ACRBP, ACTB, ADCK1, ADCY8, ADD1, ADPGK, AFAP1, AHNAK2, AKR1E2, ALDH1B1, ALDH4A1, ALYREF, ANAPC1, ANKRD36, ANKUB1, AP1M2, APCDD1, APOB, APPL2, ARFGEF2, ARK2C, ARL4D, ARPC1A, ARPP21, ASAP2, ASPNAT, ATP2B2, ATP2B4, ATP5MC2, BACH2, BCL6, BIRC5, BLCAP, BMPR1A, BNIP3L, BOD1, BRCA2, BTBD17, C5AR1, C5orf47, C6orf89, CABLES1, CACNA1D, CADM1, CALM1, CALM3, CCDC127, CCDC15, CCDC198, CCND2, CDC16, CDH4, CENPS, CEP112, CFAP184, CHD7, CHST1, CHSY1, CINP, CITED2, CLEC18A, CNTNAP2, CNTNAP5, COL1A1, COPS8, CORO1C, CRACD, CSTPP1, CUX1, CXXC5, CYP11A1, CYP21A2, CYP46A1, D2HGDH, DAGLA, DDX41, DHRS4, DIAPH2, DIP2B, DIP2C, DISP3, DLG5, DNAH1, DNAJC11, DNAJC18, DNM1L, DNPEP, DOP1B, DPH1, DPYSL5, DTNBP1, DTX2, DUS1L, DYM, ECSCR, EFNB2, EIF1B, EIF3J, EIF4G3, EIF5AL1, ELFN1, EML5, EML6, EN1, ENOX1, ENTPD3, EPC2, EPCIP, EPHA4, EPHB1, EPHB2, ERBB4, ERI1, ESCO2, ETV4, EVA1B, EXT2, F13A1, FAM110C, FAM131C, FAM174B, FAM194C, FAM220A, FARP1, FAU, FGFR3, FGFR4, FIGN, FLRT1, FOSL2, FOXK1, FOXO1, GADD45G, GALNT9, GART, GDF15, GDPD5, GJB6, GLI3, GLTP, GLUL, GNA12, GNMT, GPC1, GPR37, GPR84, GRB2, GRID1, GRIN2A, GRK6, GRM4, GRTP1, GSDMD, GSTZ1, GTF2I, GTF2IRD1, HAPLN1, HBEGF, HDAC4, HGFAC, HIF1A, HLA-DOA, HNRNPU, HSPA13, HTR1D, HTT, HYLS1, ID1, ID2, IER3, IFI6, IFITM1, IFITM2, IGDCC3, IGFBP3, IGFBP5, IGSF21, ILRUN, INKA1, INSR, IRF2BPL, KAT2A, KAZN, KCNH1, KCNJ6, KCNN3, KCNRG, KIF14, KIF1B, KIF26B, KLHL35, KRT19, KY, LBH, LDLRAD4, LETM1, LHX5, LIAT1, LMCD1, LRCH1, LRRC14B, LRRC51, LRRC56, LRRTM2, LRRTM3, LSG1, MACROD1, MAFA, MAML2, MAML3, MAN1C1, MASP2, MAT2A, MB21D2, MCCC1, MED13L, MGAT5, MLF2, MLXIPL, MMP17, MN1, MND1, MOK, MPHOSPH9, MSI1, MSTO1, MTA1, MTUS2, MYC, MYCN, MYOM2, MYT1L, NAA20, NADK, NANOS3, NAPG, NCAM1, NCK1, NDUFAF4, NDUFB8, NEO1, NEU1, NFAM1, NFKB2, NIPBL, NMBR, NMNAT1, NOL4L, NOS1AP, NOTCH1, NRP1, NSG2, NUAK1, NUDT15, NXN, OLFM1, OPTC, P2RX2, PACS2, PAPOLB, PARVB, PCBP1, PCDH17, PCLAF, PDCD1, PFDN4, PHC1, PHRF1, PHYKPL, PIEZO2, PIK3C2B, PIM1, PLCH2, PLEKHA5, POC1A, POLB, POP5, PPID, PPIH, PPM1L, PPP1R10, PPP2R3A, PRDM11, PRDM16, PRND, PRP4K, PSMD6, PSMG3, PTCH2, PTK7, PTRHD1, PTX3, RANBP2, RANGAP1, RAP2B, RBM4B, RFK, RFLNB, RFTN1, RGMA, RGMB, RGS20, RILPL1, RIOK2, ROPN1L, RPL14, RPL23, RPL35A, RPL38, RPL7L1, RPN1, RPS24, RRM2, RSPO3, RTN4R, RTP5, SAMD5, SAXO3, SCARA5, SCARB1, SCOC, SDC3, SHROOM3, SIL1, SLC12A5, SLC19A1, SLC22A23, SLC25A51, SLC39A4, SLC49A3, SLC6A6, SLC75A1, SLIT1, SMARCC1, SMTNL1, SNAI1, SNRPB, SNTA1, SORCS2, SPATS1, SPATS2, SPDYE1, ST6GALNAC6, STK11, STK32B, SUPT16H, TAFA5, TASOR, TBC1D14, TBCC, TCP11, TENT5A, TFB1M, THEMIS2, THG1L, TIMM13, TLK2, TMEM109, TMEM120B, TMEM131, TMEM158, TMEM179, TMEM218, TMEM260, TMEM61, TMPO, TMPRSS9, TMSB4X, TONSL, TPRG1L, TRA2B, TRIM2, TRIM50, TSPAN17, TSPAN18, TSPAN9, TTC22, TUBB2A, TULP1, TULP4, UBA52, UBTD2, UFSP1, UNC5A, UNCX, UPK1B, UST, UVSSA, VAV2, VEPH1, VLDLR, VRK1, WDR75, XPR1, YIPF2, YWHAZ, ZBTB16, ZBTB7C, ZC3H12A, ZDHHC22, ZFP36L1, ZFPM1, ZMIZ1, ZNF148, ZNF507, ZNF512B, ZNF517, ZNF521, ZNF536, ZNF839, ZNHIT1, ZP3

Column: 41598_2024_54302_MOESM4_ESM.xlsx-enhancers_DEG_TD0vsiPSC-confident_set2_DEG
Genes (473): ABHD10, ABL1, ACKR3, ACOT7, ACRBP, ADCY8, ADPGK, AFAP1, AHCY, AHCYL1, AIPL1, AKAP12, AKR1E2, ALDH1B1, ALDH4A1, ALYREF, ANGPTL2, ANKEF1, AP1M2, APCDD1, APRT, AQP3, ARID3A, ARL4D, ARMC12, ARPC1A, ARPC3, ARRDC3, ARSG, ASAP2, ATAT1, ATOSB, ATP2B4, ATP5MC2, ATP6V0E1, ATPAF2, BACH2, BAG5, BAMBI, BARHL1, BCL6, BCR, BLCAP, BMP6, BNIP3L, BOD1, BRCA2, BTRC, C11orf24, C11orf58, CA4, CABLES1, CAMK2D, CAMTA1, CASZ1, CCDC167, CCND2, CCNJL, CD40, CDC16, CDC42BPG, CDNF, CEBPB, CELSR1, CENPA, CENPS, CFAP184, CHRAC1, CHSY1, CITED2, CLDN4, CNTNAP5, COL1A1, COPG1, CORO1C, COTL1, CPSF4L, CRACD, CRB2, CREG2, CSPG5, CTHRC1, CTSO, CUX1, CXXC5, CYP11A1, DAGLA, DDIT4, DDX27, DHX30, DHX8, DIP2B, DLG5, DMC1, DNAJC27, DNM1L, DNPH1, DOCK3, DPH1, DPM2, DPP3, DPYSL5, DUSP1, DUSP28, DYM, ECE1, EEF1A1, EEF2, EIF4G3, ELAPOR1, ELFN1, ELL2, EN1, ENDOV, ENOX1, EPHA4, EPHB1, EPHB2, EPOP, ERI1, ESCO2, ESPN, ETS2, ETV4, FAF2, FAM131C, FAM168A, FAM174B, FAM193A, FAM194C, FAM222B, FAM234A, FAM53B, FASN, FCN3, FGR, FLNB, FLRT1, FMOD, FOSL2, FOXH1, FRMD4A, FYN, GALNT10, GALR3, GARNL3, GATAD2B, GDF15, GDPD5, GFAP, GHRH, GINS2, GJD3, GLE1, GLI2, GLI3, GLUL, GMEB1, GNA12, GNAI3, GNB1, GNB3, GPC1, GPR3, GPR37, GPR84, GRB2, GRID1, GRM4, GRPEL1, GRTP1, GSG1L, GSTZ1, GTF2I, GTF2IRD1, HBEGF, HDAC11, HDAC4, HDHD5, HEG1, HES3, HGFAC, HHIPL1, HIVEP2, HLA-DOA, HMCN1, HNF1A, HP1BP3, HUNK, ID1, ID4, IER3, IFRD1, IGDCC3, IGF2BP3, IGFBP2, IGFBP5, IGSF21, INHBE, IP6K3, IPO9, IREB2, IRF2BPL, ITGB5, ITM2C, JADE2, KANSL1, KAT2A, KCNB1, KCNH1, KCNIP2, KCNJ11, KCNJ6, KCNN3, KHDC4, KIF14, KIF26B, KIF9, KIRREL1, KLF11, LACTB2, LAMC3, LBH, LEMD1, LGALS3BP, LIAT1, LRCH1, LRRC14B, LRRC51, LRRTM2, LSG1, LSM4, LSP1, MAML3, MAN1C1, MAN2A2, MANF, MAP3K3, MAP6, MAPRE3, MARK2, MASP1, MC5R, MCCC1, MCL1, MED27, METTL3, MGAT5, MMP17, MND1, MORN3, MRGBP, MRPL28, MRPS28, MSI1, MST1, MTHFSD, MTMR4, MTOR, MTSS2, MYCN, MYL12B, MYORG, MYSM1, NADK, NAIF1, NAPG, NAV1, NCAPH, NDUFAF4, NEO1, NFKB2, NFKBIA, NICOL1, NME6, NMNAT1, NNMT, NOS1AP, NOTCH1, NR2E3, NRP1, NSG2, NT5DC2, NUAK1, NXN, OGDH, OGFOD2, OLFM1, OPTC, ORC1, OSER1, P2RX2, PADI2, PARP10, PARVB, PCBP1, PCDH1, PCDH9, PCLAF, PDGFA, PHTF1, PIEZO2, PIK3C2B, PIM1, PLCXD2, PLEKHA6, POC1A, POLN, POLR3K, POP5, PPA1, PPID, PPP1CB, PPP1R18, PRDM11, PRDM12, PREP, PRICKLE1, PRMT2IP, PRND, PROZ, PRRX2, PSD2, PSMA7, PSMD6, PSMG3, PTK7, PTPRS, PTTG1IP, PTX3, PVRIG, PXN, QARS1, QNG1, RAD52, RARG, RASGRP2, RBM4B, RBM5, RBM6, RBMS2, REEP1, RERE, RFTN1, RGS20, RNF130, RNF144A, RNF212, ROR2, RPH3AL, RPL37A, RPL7L1, RPN1, RPS19BP1, RPS21, RPS24, RRM2, RSPH3, RTN4R, RTP5, SACM1L, SCAMP2, SCAP, SCARA5, SCOC, SDC3, SDK1, SEC16A, SEPTIN3, SEZ6, SFR1, SFXN2, SHROOM3, SIK2, SLC22A23, SLC25A51, SLC2A8, SLC35D4, SLC68A1, SLC6A12, SLC6A13, SLC6A6, SLC7A10, SMARCC1, SMARCD1, SNAI2, SNRPA1, SNTA1, SNTG2, SNX4, SORCS2, SPATA20, SPATS2, SPEN, SPOCD1, SRGAP1, SRXN1, SSBP3, SSR2, STAMBP, STH, STMN1, STPG4, SUPT16H, SUSD6, TAF6L, TAFA3, TAFA5, TBCC, TBX6, TCF3, TCP11, TENT5A, TERT, TEX264, TFRC, THG1L, TIPE1, TLCD2, TMEM158, TMEM218, TMEM260, TMEM92, TMSB4X, TNNC2, TNRC6A, TNS1, TPI1, TPRG1L, TRAPPC9, TRDMT1, TRIB3, TRIM50, TRIO, TSPAN17, TSPAN18, TSPAN5, TSPAN9, TTBK2, TTC9C, TULP4, UBXN10, UGDH, USP42, UST, UVSSA, VAMP3, VARS1, VASN, VAV2, VPS35L, VPS45, WNT7A, WSB1, YIPF2, YWHAZ, ZAP70, ZC3H12A, ZC3H12D, ZDHHC22, ZFP36L1, ZFPM1, ZMIZ1, ZNF251, ZNF32, ZNF410, ZNF521, ZNF536, ZNF609, ZNF703, ZNF750, ZNF843, ZP3

Column: 41598_2024_54302_MOESM4_ESM.xlsx-enhancers_DEG_TD0vsiPSC-proximity_DEG
Genes (1618): A3GALT2, ABCA13, ABCB9, ABCC10, ABHD10, ABHD11, ABHD12B, ABHD15, ABHD17B, ABHD6, ABL2, ABLIM2, ABRACL, ACAT1, ACBD3, ACD, ACOX2, ACR, ACRBP, ACSF3, ACTA2, ACTC1, ACTR2, ACVR1B, ADA, ADAM19, ADAMTS14, ADAMTS18, ADAMTS9, ADARB1, ADARB2, ADCY10, ADD1, ADD3, ADGRA1, ADGRA2, ADGRB2, ADGRE2, ADGRE5, ADM2, ADNP2, ADORA2A, ADPGK, ADPRHL1, ADRA2B, ADRM1, ADSL, AGAP1, AGFG2, AGO3, AGPAT3, AGPAT4, AHCYL1, AHCYL2, AHRR, AIFM3, AIMP2, AKAP1, AKAP10, AKAP5, AKAP6, AKNA, AKNAD1, AKR1D1, AKT1S1, ALDH1B1, ALDH2, ALKBH5, ALPK3, AMBP, AMD1, AMPD2, ANGPTL2, ANKRD40, ANKRD49, ANKRD9, ANKS6, ANO6, ANO9, ANP32A, ANPEP, ANXA3, AP2A2, AP3D1, APOA1, APOD, APOL4, AQP5, ARC, ARFRP1, ARHGAP26, ARHGAP28, ARHGAP32, ARHGAP35, ARHGAP39, ARHGAP9, ARHGEF12, ARHGEF16, ARHGEF17, ARHGEF38, ARL11, ARL14, ARMC9, ARPC1B, ASAP2, ASAP3, ASB16, ASF1B, ASGR2, ASPA, ASPDH, ASPNAT, ASS1, ATG101, ATG7, ATN1, ATP13A2, ATP2A1, ATP2A2, ATP2A3, ATP2B2, ATP6V0E1, ATP6V1E1, ATP8B3, ATPAF2, ATR, ATXN7L3, AVIL, AXIN1, B3GLCT, B4GALT2, B4GALT5, BAG2, BAHCC1, BANP, BCAR1, BCAT2, BCL2L1, BCL2L10, BCL2L2, BCL7B, BCL7C, BGLAP, BHLHA15, BHLHE40, BICD1, BICDL1, BID, BLVRB, BMF, BNIP5, BOC, BOK, BRD3OS, BRF1, BTBD16, BTBD6, C10orf90, C14orf132, C16orf82, C17orf113, C1QTNF3, C20orf203, C2orf42, C3orf62, C5orf22, C5orf47, C6orf118, CA13, CABLES1, CACHD1, CACNA1C, CACNA1E, CACNA1S, CACNG4, CADM1, CADPS, CALCOCO1, CALHM1, CALN1, CAMK2A, CAMK2B, CAPN1, CAPN2, CAPRIN1, CAPZB, CARD10, CARD19, CARHSP1, CARM1, CARS1, CASZ1, CAVIN1, CAVIN2, CAVIN4, CBX4, CC2D1B, CCDC141, CCDC15, CCDC167, CCDC17, CCDC174, CCDC188, CCDC191, CCDC33, CCDC63, CCIN, CCL2, CCM2L, CCNG1, CCT7, CD22, CD247, CD248, CD276, CD300LG, CD34, CD4, CD9, CD93, CD99, CDC14B, CDC34, CDC42BPG, CDC42EP1, CDC42EP2, CDC42EP4, CDC6, CDCA8, CDH15, CDH3, CDHR3, CDIP1, CDIPT, CDK5RAP2, CDK7, CDKL2, CDRT4, CEBPZOS, CECR2, CEL, CELSR2, CENPA, CENPV, CEP295NL, CEP350, CEP41, CEP85, CERS4, CFAP144, CFAP184, CFAP44, CFAP92, CGNL1, CHCHD4, CHCHD7, CHD7, CHI3L1, CHID1, CHKA, CHMP4B, CHN1, CHPF, CHST3, CHSY1, CIAO1, CKMT2, CLASP1, CLEC3B, CLIC4, CLIP2, CLIP4, CLMB, CLMN, CLMP, CLSTN1, CLSTN2, CLTA, CLVS1, CMKLR2, CMTM3, CMTM5, CMTM7, CMTM8, CNBP, CNDP1, CNDP2, CNFN, CNN3, CNOT6, CNTN2, CNTNAP1, COA7, COL16A1, COL26A1, COL6A2, COL8A2, COMTD1, COPB2, COPS7A, COPS9, COQ3, CORIN, CORO2A, COTL1, COX14, COX19, CPA1, CPLANE2, CPNE2, CPNE9, CPSF3, CPSF4L, CRABP1, CRACD, CRB2, CREB3L1, CREB5, CREBBP, CRIP3, CRISPLD2, CRTC1, CRYBA1, CRYGS, CS, CSDC2, CSE1L, CSPG4, CSPG5, CSRNP1, CSRNP2, CSRP1, CSRP2, CSTB, CSTPP1, CTCFL, CTNNA1, CTNNBIP1, CTNNBL1, CTSF, CTXND1, CUL1, CXCL12, CYB5A, CYBA, CYCS, CYGB, CYP1B1, CYP46A1, CYRIB, CYSLTR2, CYTH1, DACT2, DAG1, DAGLA, DARS1, DAZL, DBN1, DCAF1, DCAKD, DCP1B, DCP2, DCPS, DCTN4, DCUN1D5, DDC, DDI2, DDIT4, DDX17, DDX20, DDX27, DEGS1, DENND1C, DENND2D, DENND3, DENND5B, DERA, DGCR2, DGKD, DGKZ, DHX38, DHX8, DIP2B, DIP2C, DIS3L2, DISP3, DKK3, DLAT, DLG5, DMPK, DMRTB1, DNAAF9, DNAH1, DNAJB1, DNAJC17, DNAJC18, DNAJC5, DNAJC7, DNER, DNM2, DNMT1, DNMT3A, DNMT3B, DOC2B, DPEP1, DPF3, DPM2, DPYSL3, DPYSL5, DRC7, DRG2, DSTYK, DTL, DUSP1, DUSP13B, DUSP7, DUT, DYNC1H1, DYNC1LI1, DYNC2I1, DYNC2I2, DYSF, ECE1, ECHDC3, ECSCR, EDN2, EEF1G, EFCAB6, EFHC1, EFR3B, EHD2, EIF1B, EIF4H, ELAVL3, ELFN1, ELOVL6, EMID1, EMP1, ENG, ENHO, ENO1, ENPP2, ENSA, ENTPD6, EPB41L2, EPHB1, EPHB2, EPHX1, EPHX3, EPN3, EPS15L1, ERAP2, ERBB4, ERCC2, ERGIC1, ERLIN2, ERVH48-1, ESF1, ESM1, ESRP2, ESRRB, ETV4, EVA1A, EVPL, EXOC3L2, EXOSC1, F2RL1, FABP3, FADD, FADS3, FAM107A, FAM110B, FAM120A, FAM131C, FAM151B, FAM167A, FAM169A, FAM186B, FAM193A, FAM209B, FAM220A, FAM53B, FAN1, FASN, FBLN1, FBLN2, FBLN7, FBXL18, FBXL19, FBXO11, FBXO17, FBXO40, FBXW5, FBXW8, FCHO1, FECH, FGD2, FGFR1, FGFR3, FGFR4, FGR, FHIT, FIBCD1, FICD, FITM2, FLRT1, FLYWCH1, FMOD, FNDC7, FNDC9, FOXK1, FOXM1, FOXO1, FOXP4, FREY1, FRMD1, FRY, FSCN1, FSD1, FSD1L, FSIP1, FST, FSTL1, FTCD, FTH1, FXN, FYN, FZD7, GAB1, GABRR1, GABRR2, GALNT10, GALNT14, GALNT8, GALR3, GATAD2B, GCC2, GDF11, GDF15, GDI2, GDPD3, GDPD5, GDPGP1, GET4, GHRH, GIPR, GJC1, GJC3, GLE1, GLI3, GLIS2, GLTP, GLYR1, GNA12, GNAI1, GNAI3, GNAZ, GNB1, GNPNAT1, GOLT1A, GORAB, GPBP1, GPER1, GPI, GPM6A, GPR137B, GPR146, GPR179, GPR20, GPR84, GPRIN2, GPSM2, GRAMD2A, GRAMD4, GREB1, GRIP1, GRIP2, GRK1, GRM3, GSAP, GSG1L, GSTA4, GSTZ1, GTF2F1, GTF2F2, GTF2I, GTF2IRD1, GTPBP1, GTPBP4, HAAO, HACD3, HAS3, HBEGF, HCN4, HDAC7, HDGFL3, HECA, HEG1, HELZ, HEMK1, HHIPL1, HIF1A, HIVEP3, HK3, HMGA1, HMOX1, HMOX2, HNF1A, HNRNPAB, HNRNPC, HNRNPM, HPD, HPS3, HPS4, HRH3, HSBP1, HSD17B3, HSPB1, ICE2, ID1, ID3, IDNK, IFFO2, IFI27L1, IFI6, IFITM3, IFRD1, IFRD2, IFT38, IFT70B, IFT88, IGDCC3, IGDCC4, IGF2BP3, IGF2R, IGFBP2, IGFBP4, IGFN1, IKBKB, IKZF4, IL12A, IL21R, IL2RB, IL34, IL6, ILRUN, IMPA2, INF2, INPP5F, INSM2, INTS1, INVS, IP6K3, IPO9, IPPK, IQSEC1, IRAK1, IRF2BPL, ISLR, ISYNA1, ITCH, ITGA6, ITGAE, ITGB1, ITPR3, ITPRIP, JADE2, JMJD1C, JUP, KALRN, KANK1, KANK2, KANSL1, KAT2B, KAT6B, KATNB1, KBTBD8, KCMF1, KCNAB1, KCNAB2, KCNB1, KCNC4, KCNE3, KCNG1, KCNH7, KCNJ12, KCNJ5, KCNJ9, KCNK15, KCNK5, KCNMB1, KCNN4, KCNQ4, KCTD14, KCTD5, KCTD7, KDELR2, KDELR3, KDM4B, KDM5A, KDM7A, KHDC4, KIAA0930, KIAA1328, KIAA1549L, KIAA1755, KIAA2012, KIF13A, KIF13B, KIF17, KIF1B, KIF26A, KIF2C, KIF9, KIRREL1, KLF13, KLHDC7A, KLHDC8A, KLHL25, KLHL41, KLHL5, KLHL6, KLHL7, KMT2A, KMT5A, KNDC1, KRABD3, KRT80, L3MBTL2, LAMA5, LAMB1, LAMC3, LAPTM5, LASP1, LASP1NB, LATS1, LATS2, LBP, LCK, LCN9, LCOR, LCT, LDB2, LDHA, LDHAL6B, LEMD2, LEP, LGI1, LHX1, LIMD2, LIMK1, LIMK2, LIN7B, LIPG, LIPH, LITAF, LMAN2, LMCD1, LMF1, LMNB2, LOXHD1, LOXL2, LPCAT1, LPIN2, LRGUK, LRP2, LRP4, LRRC15, LRRC39, LRRC43, LRRC45, LRRC47, LRRC51, LRRC56, LRRK1, LRRTM3, LSG1, LSM4, LSM5, LSM6, LSM7, LSS, LTO1, LY6H, LYRM2, LYSMD4, LYVE1, MADCAM1, MAEA, MAGI3, MAML2, MANBAL, MAP1LC3B2, MAP1LC3C, MAP2K3, MAP6D1, MAP7, MAPKAPK3, MAPRE1, MAPT, MARK2, MARK3, MARVELD1, MB, MBNL2, MBP, MCF2L, MCL1, MCM4, MCRIP1, MDFIC, MDGA1, MDM4, MEAK7, MEIOB, METTL24, METTL3, MEX3A, MEX3D, MFAP2, MFHAS1, MGAT1, MGAT3, MGST2, MIDEAS, MIEF1, MIIP, MKNK2, MLEC, MLYCD, MMP15, MN1, MNT, MOB2, MORF4L1, MPHOSPH9, MPRIP, MPV17L2, MRAS, MRPL23, MRPL33, MRPL40, MRPS15, MRPS18A, MRPS21, MRPS27, MRTO4, MSANTD1, MSI1, MSI2, MSL1, MSLN, MSMO1, MSRB2, MTCH1, MTCL2, MTFMT, MTFP1, MTHFD1L, MTHFD2, MTMR11, MTMR3, MTSS1, MTSS2, MTX3, MUC20, MUC6, MVB12B, MXD3, MXI1, MYBBP1A, MYDGF, MYH15, MYH7, MYL10, MYL11, MYL9, MYO15A, MYO3B, MYO5C, MYOF, MYOM1, MYOZ3, MYT1, N4BP3, NAB1, NAB2, NACAD, NADK, NAGLU, NANOS3, NARS1, NAT2, NAV3, NBAS, NBEAL2, NBPF1, NCALD, NCK2, NCKIPSD, NDRG4, NDUFAB1, NDUFB7, NDUFS7, NECTIN1, NEK6, NENF, NET1, NEURL1, NFASC, NFATC3, NFKBIA, NFKBIZ, NFYB, NHLH1, NINJ1, NINL, NIPA2, NIPSNAP1, NKAIN1, NKD1, NLRC3, NMRAL1, NMT1, NNMT, NODAL, NOL4L, NOS3, NOTCH1, NOVA2, NPPB, NR2E3, NRBP2, NSD2, NT5C, NT5DC3, NTN3, NTSR1, NUAK1, NUAK2, NUCKS1, NUDT14, NUDT16L1, NUDT4, NUP210L, NXN, OAF, OAZ2, OGDH, OGDHL, OIT3, OLFM2, OLFML2A, OLFML3, OMP, OPTC, OR9A2, ORAI1, ORAI2, OSBPL11, OSBPL5, OSCP1, OTOA, OTUB2, OXSR1, P2RX2, P2RX4, P3R3URF-PIK3R3, P4HA2, PABPN1L, PACS1, PACS2, PACSIN1, PADI1, PADI3, PAFAH1B1, PAH, PAK1, PAK2, PAK4, PALD1, PALM, PAM, PANK2, PAPOLB, PARD6B, PARP1, PARP16, PARS2, PARVA, PARVG, PATJ, PATZ1, PBX4, PCBD1, PCBP1, PCDH19, PCDHGC5, PCIF1, PCMTD2, PCNX4, PCP4, PCYT1A, PDCD4, PDCL, PDE1A, PDE6B, PDGFRB, PDIA2, PDIA5, PDLIM4, PDZD2, PEMT, PEPD, PFKL, PFKP, PFN2, PGAM5, PGD, PGS1, PHB1, PHF2, PHF5A, PHLDB2, PHLPP2, PI4KA, PIAS4, PICK1, PIEZO1, PIF1, PIK3C2B, PIK3C3, PIK3CB, PIK3IP1, PIM3, PIN1, PIP4K2B, PISD, PITHD1, PITPNB, PITPNM2, PKD1L1, PKDCC, PKM, PLA2G4B, PLA2G6, PLCG1, PLCG2, PLCH1, PLD3, PLD6, PLEKHB1, PLEKHF1, PLEKHG1, PLEKHG3, PLEKHG6, PLEKHJ1, PLIN3, PLIN4, PLK1, PMM2, PNMA1, PNMA8A, PNPT1, PODXL, POGK, POLL, POLM, POLN, POLR1C, POLR3E, POLRMT, POMGNT1, POMT1, PON2, PON3, POP4, POU5F2, PPARGC1B, PPM1F, PPP1CB, PPP1R10, PPP1R15B, PPP1R16B, PPP2R1A, PPP2R1B, PPP2R2D, PPP2R3A, PPP4R4, PPP6R3, PPTC7, PRAM1, PRCP, PRDM11, PRDM16, PRDX6, PRKAA1, PRKAG1, PRKCH, PRLR, PRMT2, PRPH2, PRPSAP1, PRR35, PRR5, PRR5-ARHGAP8, PRRC2A, PRRG2, PRSS21, PRSS51, PSAP, PSAPL1, PSAT1, PSD3, PSMB5, PSMC3, PSMG4, PTGDR2, PTGES, PTGIR, PTGIS, PTK6, PTMA, PTN, PTP4A2, PTPRA, PTPRK, PTPRS, PTTG1IP, PXN, PYGL, QPRT, QRICH1, QTGAL, RAB11FIP1, RAB11FIP3, RAB12, RAB35, RAB3B, RAB3IL1, RAB42, RAB8A, RAC1, RAC2, RALY, RANBP3, RANBP6, RAP1GAP, RAPGEF1, RAPGEF5, RARS1, RASGRP4, RASL10A, RASL11B, RASSF2, RASSF3, RBFOX2, RBFOX3, RBM17, RBM5, RBPMS, RBPMS2, RCOR3, RERE, REXO2, REXO5, RFX4, RGS12, RGS4, RGS6, RHBDF2, RHOG, RHOQ, RHPN2, RILPL1, RIMBP2, RIMS3, RIMS4, RIN2, RINL, RIPOR2, RIPOR3, RIPPLY3, RNF130, RNF157, RNF187, RNF212, RNF213, RNF38, RNF44, RNFT2, ROPN1L, ROR1, ROR2, RPA3, RPL15, RPL31, RPL7, RPP25, RPS14, RPS24, RPS26, RPS6KA1, RPS7, RPSA, RPTOR, RRAGD, RRAS, RRM1, RSL1D1, RSPH1, RTN4RL2, RUNX3, RUVBL1, RYK, SACK1F, SACK1G, SACM1L, SAE1, SALL2, SAMD14, SAMHD1, SART1, SAXO5, SBK2, SCAP, SCD, SCD5, SCGN, SCUBE1, SDC1, SDC3, SDF2, SDHB, SDK2, SEC16A, SEC31B, SELENOF, SELENOO, SELPLG, SEMA4C, SEMA6B, SEMA7A, SEPTIN3, SERPINB1, SERPINF1, SERPING1, SERPINH1, SERTAD1, SERTAD4, SESN2, SESN3, SETD5, SETD6, SF3B1, SFN, SFXN2, SGCA, SGK3, SGSH, SH2B3, SH2D5, SH3BGRL2, SH3BGRL3, SH3BP1, SH3RF1, SH3TC1, SHANK2, SHISA4, SHISAL1, SHROOM3, SIDT2, SIPA1L2, SIRPA, SKIC8, SKP2, SLC12A7, SLC13A4, SLC16A3, SLC16A5, SLC19A1, SLC1A3, SLC1A4, SLC1A5, SLC22A13, SLC25A13, SLC25A18, SLC25A33, SLC25A51, SLC2A3, SLC35E1, SLC43A2, SLC45A4, SLC52A1, SLC68A1, SLC6A1, SLC6A12, SLC6A6, SLC75A1, SLC7A14, SLC7A6OS, SLCO2A1, SLF2, SLFNL1, SLIT1, SMAD2, SMAD4, SMARCB1, SMARCC1, SMIM19, SMNDC1, SMTNL2, SNAI1, SNAP23, SNAPC3, SNRPA, SNTG2, SOBP, SOHLH2, SORCS2, SORCS3, SORL1, SOS1, SOWAHA, SOX10, SOX13, SPAG4, SPATA12, SPATA2, SPATA22, SPATS1, SPATS2L, SPCS3, SPDYA, SPEG, SPIN1, SPIRE2, SPMIP9, SPOCD1, SPR, SPSB1, SPTAN1, SRCIN1, SREBF1, SRM, SRRM3, SRSF3, SSC4D, SSR2, SSRP1, SSTR5, SSU72, ST14, ST3GAL4, STAB1, STAC3, STAP2, STAR, STAU1, STEAP3, STH, STIM1, STK24, STK38, STK38L, STMN1, STON1, STOX1, STRIP1, STX1B, STYXL2, SULT2B1, SUMO1, SUMO4, SUN1, SUN2, SUPT4H1, SUSD1, SUSD6, SUV39H1, SVIL, SYNCRIP, SYNGR1, SYVN1, TACO1, TADA1, TAF5L, TAFA4, TAFA5, TAGLN2, TAGLN3, TALDO1, TANGO2, TAOK1, TARS3, TBC1D20, TBC1D22A, TBC1D8, TCEA1, TCF20, TCIRG1, TCP11, TEAD3, TEK, TEKT5, TEKTIP1, TENM2, TENM4, TESC, TEX22, TFAP4, TGFBI, TGM2, THRAP3, TIPE1, TKT, TKTL1, TLE5, TMA7, TMED3, TMED9, TMEFF1, TMEM106C, TMEM114, TMEM115, TMEM119, TMEM121B, TMEM160, TMEM170A, TMEM177, TMEM18, TMEM191C, TMEM214, TMEM216, TMEM220, TMEM222, TMEM231, TMEM260, TMEM54, TMEM92, TMEM94, TMOD3, TMPRSS4, TMPRSS9, TMX2, TNFRSF13C, TNFRSF1B, TNK2, TNNC2, TNPO3, TNRC6B, TNS2, TOM1, TOMM7, TOP1MT, TOR4A, TOX2, TP53AIP1, TP53BP1, TPD52L2, TPM1, TPM4, TPT1, TRAF3, TRAF3IP2, TRAF4, TRAK1, TRAM2, TRANK1, TRAP1, TRAPPC10, TRAPPC2, TRAPPC6A, TRH, TRIB1, TRIM14, TRIM26, TRIM37, TRIML2, TRIT1, TRNAU1AP, TRPV3, TRUB2, TSKU, TSPAN14, TSPAN18, TSPAN33, TSPAN9, TSPYL5, TSSC4, TTBK1, TTL, TTLL1, TTR, TUBB2A, TUBB6, TUBG1, TUBGCP3, TWIST2, UBA2, UBAC1, UBALD1, UBAP1L, UBE2G1, UBE2N, UBE2Q2, UBE2V1, UBE3A, UBE4B, UBIAD1, UBR1, UBR4, UBXN6, UCHL1, UCHL5, ULK3, UMPS, UNC13B, UNC13D, UNC5CL, UPK3B, UQCR10, UQCRH, URI1, USP28, USP35, USP36, USP6NL, USP7, VARS2, VASN, VASP, VAT1L, VCF1, VGLL4, VPS37B, VPS37C, VSIG10L, VWA5B1, VWDE, WAC, WARS1, WDR18, WDR4, WDR44, WDR5, WDR5B, WDR86, WEE1, WFDC1, WFS1, WIPF2, WNT2B, WRAP53, WRNIP1, WSCD1, XBP1, XNDC1N, XPNPEP1, XPNPEP2, XPO6, XPR1, XTBD1, XYLT1, XYLT2, YPEL2, YWHAG, YWHAH, ZAP70, ZBED5, ZBTB24, ZBTB40, ZC3H12A, ZC3H12D, ZC3H7B, ZCCHC24, ZCCHC3, ZCCHC7, ZDHHC11, ZDHHC11B, ZDHHC12, ZDHHC18, ZDHHC20, ZDHHC22, ZFAND2A, ZKSCAN1, ZMIZ1, ZMYND19, ZNF195, ZNF251, ZNF346, ZNF436, ZNF462, ZNF496, ZNF512B, ZNF532, ZNF554, ZNF57, ZNF574, ZNF581, ZNF589, ZNF608, ZNF609, ZNF618, ZNF621, ZNF622, ZNF623, ZNF668, ZNF703, ZNF750, ZNF76, ZNF782, ZNF785, ZNF787, ZNRF3, ZP3, ZXDC, ZZEF1

Column: 41598_2024_54302_MOESM4_ESM.xlsx-enhancers_DEG_TD30vsiPSC-confident_set1_DEG
Genes (444): ABCA10, ABCA12, ACOT7, ACRBP, ACSL6, ACTB, ADAMTS2, ADAP1, ADCY8, ADGRB1, ADPGK, ADRA2C, AFAP1, AHNAK2, AJAP1, ALDH4A1, ALLC, ANAPC1, ANKRD36, ANKUB1, AP1M2, APCDD1, APOB, APPL2, ARHGEF37, ARK2C, ARL4C, ARL4D, ARPC1A, ARPP21, ASAP2, ASPG, ASPNAT, ATP2B2, ATP2B4, ATP5MC2, BACH2, BCL11A, BCL11B, BCL6, BIRC5, BLCAP, BLOC1S4, BMPR1A, BOD1, BRCA2, C1RL, C4A, C5AR1, C6orf89, CABLES1, CACNA1D, CADM1, CALM2, CCDC198, CCDC82, CCND1, CCND3, CDCP1, CDH13, CDH4, CDHR4, CEP112, CEP135, CFAP184, CHD7, CHST1, CHST13, CHSY1, CITED2, CLEC18A, CNTNAP2, CNTNAP5, COL1A1, COL9A3, CORT, COX6A1, CRACD, CSTPP1, CTBP2, CUX1, CXXC5, CYP11A1, CYP21A2, CYP46A1, DCTN3, DDX41, DHRS4, DIAPH2, DIP2B, DIP2C, DISP3, DLG5, DLX3, DNAAF5, DNAH1, DNAJC11, DNAJC18, DNPEP, DOK2, DOP1B, DPYSL5, DTX2, EBF1, ECSCR, EFNA5, EFNB2, EIF3J, EIF5AL1, ELFN1, EML5, EML6, EN1, ENOX1, ENTPD3, EPCIP, EPHA4, EPHB1, EPHB2, EPS8L2, ERBB4, ERI1, ESCO2, ETV4, EVA1B, F13A1, FAM110C, FAM131C, FAM174B, FAM194C, FAM220A, FARP1, FAU, FBXO2, FGFR3, FGFR4, FGR, FKBP2, FLNB, FLRT1, FNIP2, FOXC1, FOXK1, FOXL1, FOXO1, FRMD3, GADD45G, GALNT9, GART, GCNT1, GDF15, GDPD5, GFUS, GJB6, GLI3, GNMT, GPC1, GPR151, GPR3, GPR37, GPR84, GPSM1, GRB2, GRID1, GRIN2A, GRIN2B, GRK5, GRM4, GRTP1, GSDMD, GSTZ1, H2BC26, H4C9, HAPLN1, HGFAC, HLA-DOA, HNRNPA1, HNRNPU, HSPB7, HTR1D, HYLS1, ID1, ID2, IER3, IFITM1, IFITM2, IGDCC3, IGFBP3, IGFBP5, IGFBPL1, IGSF21, INSR, ITGA9, KAZN, KCNH1, KCNJ6, KCNK3, KCNK9, KCNN3, KIF14, KIF1B, KIF26B, KLF4, KLHDC8B, KLHL35, KRT10, KRT19, KY, LBH, LCN8, LDLRAD4, LEMD1, LHX5, LIAT1, LIMCH1, LMCD1, LOC102725191, LPIN3, LPXN, LRCH1, LRFN5, LRP1B, LRRC14B, LRRC27, LRRTM2, LRRTM3, LRTM2, LSG1, LY6H, MAFA, MAML2, MAML3, MANF, MASP2, MAT2A, MB21D2, MED13L, MLF2, MLXIPL, MN1, MND1, MOK, MOV10, MRPL20, MSI1, MTUS2, MYC, MYCN, MYO5B, MYT1L, NADK, NANOS3, NCAM1, NDUFAF4, NEFM, NEK9, NEO1, NEU1, NFAM1, NFKB2, NIF3L1, NIPBL, NMBR, NOL4L, NOS1AP, NOTCH1, NPTX1, NRN1, NRP1, NSG2, NTMT1, NUAK1, NUDT15, NUP210, ODAD3, OLFM1, OPTC, PACS2, PAFAH2, PAPOLB, PARVB, PCDH17, PCDH8, PCLAF, PDCD1, PFDN4, PFKP, PHC1, PHRF1, PHYKPL, PIEZO2, PIK3C2B, PIM1, PLCH2, PLK2, PNMA8B, POC1A, POP5, PPID, PPIH, PPM1L, PPP1R10, PPP1R18, PPP2R3A, PRDM11, PRDM16, PRELP, PRICKLE2, PRND, PRR22, PSMB1, PSMD6, PSMG3, PTCH2, PTGR2, PTK7, PTX3, RAI1, RANBP2, RANGAP1, RAP2B, RASSF7, RFLNB, RFTN1, RGMA, RGMB, RGS20, RHOG, RILPL1, RIOK2, RNFT2, ROPN1L, RPL14, RPL23, RPL35A, RPL38, RPL6, RPN1, RPP25L, RPS24, RRM2, RSPO3, RTN4R, RTN4RL1, RTP5, SAMD10, SAMD5, SAXO3, SCAMP5, SCARA5, SCARB1, SCN2A, SCOC, SDC3, SHROOM3, SIL1, SLC12A5, SLC17A6, SLC19A1, SLC22A23, SLC25A51, SLC39A4, SLC49A3, SLC6A6, SLC75A1, SLIT1, SLITRK3, SMARCC1, SMIM47, SMTNL1, SNAI1, SNRPB, SNTG2, SORCS2, SOX4, SP9, SPATS1, SPDYE1, SPDYE5, STK11, STK32B, SUPT16H, SYT4, SZRD1, TACC3, TAFA5, TAOK3, TCP11, TFB1M, THAP4, THEMIS2, THG1L, THOP1, TIMM13, TKTL1, TLR10, TMEM109, TMEM131, TMEM158, TMEM179, TMEM61, TMPO, TMPRSS7, TMPRSS9, TMSB4X, TONSL, TRA2B, TRIM2, TRIM50, TSHZ3, TSPAN17, TSPAN18, TSPAN9, TTC22, TUBB2A, TULP1, TULP4, UBA52, UNC5A, UNCX, UNG, UPK1B, UROD, UST, UVSSA, VEPH1, VLDLR, VRK1, WDR75, XPR1, YIPF2, ZBTB16, ZBTB7C, ZC3H12A, ZDHHC22, ZFP36L1, ZFPM1, ZMIZ1, ZMYND10, ZNF148, ZNF517, ZNF521, ZNF536, ZP3
